Source: Rummagene, which extracts columns of genes from supplementary tables. Genes are given as human symbols even where the study used another organism, and not in the table's order.

Genes (1224): PCSK9, PI3, EPB41, GNLY, SPINT1, ROBO2, FLRT3, LDLR, SH2D1A, NRXN1, SPOCK2, CD200R1, STAB2, FSTL1, F11, MSN, WNK3, HJV, IL34, GDF11, JAG1, NUDCD3, PTH, CHEK2, MSR1, ANXA1, HAAO, CADM3, IGFBP7, FLRT1, PIM1, MAP2K2, GRK2, H1-2, FRZB, HINT1, MAPK1, AKT2, PDGFC, CST5, CD22, ETHE1, GDF5, CCL17, IL2, FER, COL23A1, IL20, ADAMTS13, ESD, CD207, TIMP2, IL10, RTN4R, MET, IL27RA, BMPR1A, NRP1, KLRF1, MSTN, LCK, VEGFA, CST2, INS, MDM2, TNNI2, PRL, IL4, PTPN11, TNFSF13B, PRKCD, CTSD, EPO, FGR, TNFSF4, POSTN, FGF4, DBNL, KDR, PPIE, IL10RA, HMOX2, NTF3, FGF10, SKP1, PAPPA, IGFBP6, CCL3L1, SERPINA1, FYN, TPI1, SCARB2, ULBP2, SLITRK5, NANOG, TNFRSF13B, F3, IL2RG, FN1, CTSE, AGR2, MMP1, GRAP2, MCL1, CST6, AKR7A2, TNFRSF11B, IL17D, SERPINA4, SCARF2, ADAMTS5, CD63, DDX19B, ADAM12, F9, EIF4A3, KLK14, IL1R1, GAPDH, HCK, GPD1, SPON1, ISLR2, IGFBP1, SERPINE2, SMPDL3A, PA2G4, F7, EPHA3, FCN2, ING1, TNFRSF4, IL17A, C3, PRSS3, PECAM1, NACA, LAG3, FTCD, BIRC3, CD38, EFNB3, FLT3, GRN, IL4R, JAML, UBE2I, IL1B, AGER, LRPAP1, TEK, CCL4L1, L1CAM, TNFRSF10D, BRF1, FABP5, DKK4, RSPO4, DSG1, AK1, GNS, CSK, GSN, VCAM1, CHST15, NLGN4X, MAPK14, LIFR, ARG1, AMIGO2, IGFBP2, NTF4, CHST2, KAT6A, CRIPTO, COLEC11, CCL24, TPSB2, LILRB1, MMP14, ERP29, FGFR3, THPO, PLA2G1B, TNFRSF9, CNTN4, CYCS, IMPDH2, FCER2, IL18RAP, GFRA3, ADAMTS15, VTN, GSTA3, NCAM1, XPNPEP1, RNASEH1, RAC1, HNRNPAB, WFIKKN2, F2, BMP10, RTN4, SERPINA10, TPSG1, UNC5C, EIF4EBP2, VWF, ICAM5, IL13RA1, NRXN3, FGFR4, CTSC, CXCL16, HP, PTGS2, RSPO2, IL36B, C9, NME2, TNNT2, FGFR2, MICB, THBS1, PPIF, VIP, TNFRSF21, AKR1A1, TNFSF9, PLA2G5, NTN1, MYBPC1, EFNB2, PDE2A, LRP8, PDE11A, IL17RB, CTSF, MAPKAPK3, PDXP, KIR3DS1, CDH12, EPHA10, EDA2R, SOD3, PIANP, BST1, AHSG, NRG4, FGF8, GPC2, NCR3, IL3RA, PTPN1, CHI3L1, ESR1, EGFR, FABP1, CCL26, RBM39, CAMK1, SORCS2, TNFRSF14, ERBB2, BIRC7, RPS3A, NBL1, ANG, GRB2, F10, PIK3CG, ADCYAP1, ESAM, CLEC1B, FGF2, REG1A, IL9, RET, SIGLEC9, CSF1R, CMPK1, IL17RD, IL1RAPL2, CHGA, ATP5PO, PROS1, TNFRSF1A, SLAMF7, ACVRL1, TLR2, ADM, C1R, LRRTM1, CCNB1, PLA2G2E, CTSH, AIF1, CD86, NR3C1, GP1BA, GREM1, CFD, IL6ST, IFNGR1, MED1, DHH, GFRA2, KRT18, MIF, KLK12, MAPK11, CCL14, FGFR1, TNFSF11, PTHLH, RBP4, PDE7A, IL37, CD33, SERPIND1, OLFM4, SPOCK1, KLK6, BCL2L2, LGALS3, HMGN1, CASP2, HPX, PRKCZ, DYNLRB1, TYK2, LGALS9, FAM107B, AGT, PSMD7, CKAP2, KYNU, PPIB, DUSP3, SELL, GDF15, SBDS, CSF1, CTSZ, ICOSLG, SERPINA7, CRLF2, SCGB2A1, APOE, CA9, KPNA2, STUB1, ARID3A, DSCAM, PKM, FCGR3B, PPIA, LRRTM3, REG4, LILRB2, CAMK2B, FAM107A, PAK3, IL6R, C5, TK1, CCL5, FETUB, CTSB, CD109, SERPINA3, PARK7, TF, CAPG, CD47, RAN, CNTN2, PTEN, CD83, STAT1, PDCD1LG2, TEC, ICAM2, SLAMF6, ADSL, TGFB3, YWHAE, HDAC8, TNNI3, PCNA, SEMA3E, TNFRSF8, PLAUR, CKB, TXNDC12, IL11, CDH3, NAPA, PRKACA, MATN3, ACVR1B, FCN1, TNFRSF6B, XCL1, PFDN5, TYMS, APOD, PDXK, CNTF, STAT6, TKT, KREMEN2, LEPR, LMAN2, ACAN, ANGPT2, PLXNC1, ZNRF3, PIGR, CA13, CCN4, PDE1A, LBP, LGALS7, NSFL1C, NME1, DCTN2, CD59, SMAD3, CD27, XRCC6, ULBP1, HGF, CD4, RGMB, VTA1, HMGCR, ADAMTS4, FCN3, HSPB1, SPP1, KLK8, CCL20, PDE9A, TGM3, ALDOA, CRP, MPO, SERPING1, BCL2A1, ERBB3, GZMH, EIF4G2, MUC1, LGALS4, SERPINC1, CKM, PGM1, TGFBR3, PDE3A, PEBP1, CSNK2A1, SIGLEC14, ADAM9, IRF1, PDE5A, GPT, IBSP, SECTM1, EPHB6, POMC, NAMPT, NMT1, SGTA, LYVE1, CDNF, STAT3, UBB, EFNA5, NOTCH3, NAGK, CD200, JAM2, CD40LG, PLA2G2A, TIE1, IL7R, BPI, S100A7, ACP5, NID2, CA3, IGFBP5, DSC3, SFN, SHC1, CFL1, TPM4, RAC3, SHH, LRP1, OAS1, ARPP19, MAPKAPK5, PRLR, IL20RA, KIR2DL4, CALR, FLT3LG, FAP, HIBADH, NID1, KLK11, IGF1R, CCDC80, PLA2G10, C1S, TFF2, S100A4, CTSV, CLEC11A, LGALS8, HGFAC, MAPK3, CSF3R, TNFRSF17, MMP16, HSPD1, SRC, ENG, SLPI, ABL1, SEMA6A, YWHAQ, PGK1, MAP2K4, DYRK3, TNFRSF19, BID, CDH1, IL12RB1, CHKB, IDE, CRELD1, FGF7, PROK1, TNFRSF10A, PSME1, IL25, DYNLL1, TACSTD2, TBP, EDA, TNC, IL18BP, GP6, H2BC21, BGN, MMP17, CCL13, CNTN5, RB1, CFP, EIF4H, PRDX6, CPNE1, ADIPOQ, SERPINA6, CTSG, CCN2, CNDP1, CLEC7A, GDNF, LCMT1, A2M, GDI2, UNC5D, EREG, AURKA, TGFB2, TFPI, ANXA2, CSF3, SELE, EPHA5, TNFRSF25, KRAS, NAAA, CSRP3, ANXA5, CCL11, TNFRSF10B, TNFSF12, PAK6, ACY1, BOC, AMN, IFNA2, EPHA1, DLL1, ESM1, EDAR, MAPT, C2, BSG, DKKL1, MDH1, BCAR3, KIT, YWHAB, FAM3B, CST7, PTN, LTF, AURKB, PRKCQ, B2M, HRG, PRSS22, LSAMP, MICA, SCARF1, EEF1B2, FGF9, HAPLN1, MYC, EFNA3, LUM, TNFSF8, NGF, HNRNPA2B1, MATN2, OCIAD1, PGD, LYPD3, EFNB1, TLR4, CD36, PGAM1, IL12RB2, CRTAM, LTA, CDH2, JAK2, TNFRSF13C, SPHK1, S100A12, PSMA2, TPM1, CFB, CCL15, ASGR1, POR, PSMA1, MMP7, PLA2G7, HS6ST1, LIN7B, CLEC4M, IGFBP3, CA6, SIGLEC1, BTK, HSPA1A, PDGFRB, TGFBI, EFNA2, CDH6, PRSS27, AIMP1, CNTN1, ECE1, ARTN, CCL18, CLU, IGFBP4, SIRPA, ARSB, TNFRSF11A, HSP90AB1, OLR1, ACP1, CAMK2D, CASP3, UBE2N, RPS7, PRKCI, KLKB1, ELANE, CAMKK1, NR1D1, IL15RA, PTPN6, LGMN, CYP3A4, IL19, LTBP4, CD244, EPOR, SFRP1, CCL23, ANK2, AFM, ACE2, PPBP, SELP, KLK13, IFNG, LGALS2, NCR1, MBD4, ENTPD5, PDGFA, SET, JAM3, AMH, PES1, IL22RA1, STK16, RPS6KA3, HDGFL2, GFRA1, IL36A, PDK1, MDK, CXCL11, CD209, LRRK2, IL17B, ERAP1, HSPA8, BMP1, FCRL3, RAD51, LMNB1, CAMK2A, MRC2, CD84, SHBG, MIA, DLL4, TBK1, ATP5F1B, IFNA10, TNFRSF18, KLK5, STX1A, ENTPD3, TMPRSS15, ANGPT4, FST, BCAN, LYN, NTRK1, MMEL1, ICAM3, SERPINF2, CCL1, TPO, DDR2, HAT1, CDH5, RNF43, CTSS, IGF2R, NTRK2, DKK1, CD274, FCGR1A, TNFSF14, IL13, SEMA3A, MMP13, MMP9, GZMB, GOT1, PRTN3, ANP32B, CD55, WIF1, IL23R, OPCML, IL22RA2, CHL1, C6, IL6, TNFAIP6, CASP10, PLAU, FUT3, MASP1, CCL27, PSPN, CHRDL1, BMP6, RPSA, TNFSF18, YWHAZ, HK2, CLIC1, INSR, PTK6, UBC, VEGFC, DCN, DSG2, UBE2L3, ARSA, MST1R, SEZ6L2, CD177, HEMK2, SLC25A18, GHR, FGF19, S100A9, TFF1, JUN, KLK7, IL17RA, MAP2K1, CD163, UCHL1, DNAJC19, FAS, IL18R1, PRKCB, NTN4, APOB, ULBP3, NCK1, IL3, DCTPP1, FABP3, PLAT, H2AZ1, GHRL, TNFRSF1B, LTBR, CTSA, PTK2, TNFRSF12A, LEP, PRSS2, MMP12, FASLG, HK1, ICOS, BCAM, DPP7, CST4, EFEMP1, CA10, MAPK8, RARRES2, CFI, GDF2, SFTPD, PLCG1, ALB, PTPN2, SERPINE1, IL5RA, ADGRE2, IFNL2, FGF12, CHST6, C7, HIF1A, APOM, IFNB1, CCN6, PDGFB, SEMA5A, CD93, IDS, SERPINA5, KIR3DL2, NXPH1, ENPP7, PDE4D, CD70, CPE, CA7, STK17B, CRYZL1, ABL2, SPARC, FGF18, S100A6, NTRK3, CADM1, CHEK1, CNDP2, LAYN, F5, IL1A, PF4, NOTCH1, CCL21, ANGPTL4, EIF5, WFIKKN1, CSF2, FUT5, EIF5A, ADGRG5, IFNL1, PDGFRA, IMPDH1, IGF1, EHMT2, TPM2, BCL2, CMA1, SOST, ADAMTS1, SOD2, CCL8, FGF5, CEBPB, TPT1, HPGD, MATK, PSME3, RETN, SNCA, GAS1, IDUA, GSTP1, BCL6, FCAR, PPP3R1, CXCL13, C1QBP, RGMA, H2AC25, KLK3, GPC5, COL8A1, TFF3, RPS6KA5, IL36R, CCL28, AREG, CCL22, CAST, ANXA6, SERPINF1, HMGB1, PSMA6, EPHA2, HSD17B10, LYZ, IL7, ENO2, TSLP, EFNA4, PROC, GZMA, PLG, FGF1, GCKR, MMP10, MEPE, CA4, CDON, TAGLN2, UBE2G2, CX3CL1, CFHR5, HNRNPK, KNG1, SST, HIPK3, BCL2L1, AIP, AGRP, CCL3, LCN2, LY9, PPID, CXCL8, RPS27A, MAP2K3, PAFAH1B2, IL17RC, MB, LY86, HAVCR2, RSPO3, FGG, IFNGR2, SYNCRIP, CD300C, SPARCL1, YES1, PIAS4, METAP2, GPI, IL2RA, ICAM1, PYY, HBEGF, ECM1, CLC, PRKCA, MAPK13, MBL2, STIP1, FAM3D, GPC3, CBX5, DSC2, SNX4, CAT, RPS3, NEGR1, OMD, SIRT2, FGF17, EPHB2, MFGE8, ENTPD1, HAMP, PDPK1, IFNA7, TG, CD48, FLRT2, COLEC12, MPL, SPTAN1, FLT4, DDR1, PLK1, MAPKAPK2, PGF, GRP, CD80, RXFP1, TP53, FGF6, FCGR2A, CXCL5, MMP2, STC1, SPINT2, COMMD7, CXCL12, REN, NRCAM, MSLN, BMX, MAPK9, CXCL6, SPHK2, SMAD2, PPA1, CNTFR, CCL7, CCL19, CCL25, VAV1, CDC42BPB, FGF16, SLITRK1, LGALS3BP, GPC6, KPNB1, CRK, ALCAM, PDIA3, CST3, CST1, SNAP25, SIGLEC6, THBS4, FOLH1, MRC1, CTLA4, PAK5, TIMP3, CFC1, SOD1, THBS2, DIABLO, SIGLEC7, IL33R, DAPK2, AZU1, SCT, P4HB, PPY, MST1, PCSK7, IFNAR1, CDKN1B, PRSS1, APOA1, WNT7A, GDF9, ISG15, KEAP1, KLRK1, SUMO3, TGFBR2, IL5, GCG, CCL16, NRG1, METAP1, JAG2, ITIH4, IL22, ROBO3, AFP, APP, BMP7, PRDX1, SNRPF, IL1R2, MMP8, PGLYRP1, NPPB, CTF1, CRISP3, EPS15L1, CAMK1D, CCL2, CXCL1, CA2, IL10RB, NCR2, UFC1, CXCL10, CHIT1, DDC, NOTCH2, FGF23, PLXNB2, ALPL, DNAJB1, LRIG3, ANGPTL3, SEMA6B, SMOC1, EGF, HSD17B1, CA1, USP25, ROR1, CXCL9, DKK3, BGLAP, LCORL, TIMP1, MMP3, IL16, OSM, TNFSF15, EPHB4, VEGFD, COL18A1, INHBA, LDHB, KIF23, COTL1, RELT, LRP1B, ENO1, LTA4H, KIRREL3, ANGPT1, ERBB4, HTRA2, CFH, PEX5, GPNMB, TOP1, APOL1, IL1RN, GH1, TNF, BAD, NPPA, FCGR2B, TGFB1, CDC37, SSRP1, CPB2, MAPK12, GFAP, KLK4, CD226, PRDX5, NOG, PRKCG, RASA1, LPO, CDH15, TYRO3, FSTL3, IL17F, ASAH2, BDNF, BIRC5, BMPER, BTC, PON1, DPT, MFRP, HHLA2, BMPR2, CD5L, IL24, VSIR, UFM1, IL1RAP, APCS, ZAP70, H3C1, FGF20, SAA1
Column: ctg201649x3.xlsx-Sheet1-Unnamed_3
Caption: Click here for additional data file

Genes (17): SPOCK2, IFNA2, IGFBP2, ADGRE2, IGFBP1, AGT, P4HB, CNDP1, CD36, SERPINA1, CCL23, RETN, CHRDL1, CCL25, CNTF, CDH3, NCAM1
Column: ctg201649a.nxml--Unnamed_0
Caption: showed a significant change in the same direction for both prednisone and infliximab therapy (**Table 2**)  Differential expression of serum proteins by both treatment groups (prednisone and infliximab), indicating the direction of change, and a description of the general protein functionGeneSERPINA1IGFBP2IGFBP1RETNCCL23P4HBCNDP1CDH3CCL25SPOCK2ADGRE2CHRDL1IFNA2NCAM1AGTIgMCNTFCD36

Genes (8): S100A12, FAM3B, CHI3L1, CD177, IFNA7, CXCL9, HK2, LRP1B
Column: ctg201649x4.xlsx-Sheet1-Unnamed_1
Caption: Click here for additional data file

Genes (11): HK2, CD177, IFNA7, IFNGR2, IFNA10, CXCL9, CHI3L1, S100A12, LRP1B, ANXA5, FAM3B
Column: ctg201649x4.xlsx-Sheet1-Unnamed_4
Caption: Click here for additional data file

Genes (1048): PTPN2, AMH, PAK3, IL4, PAK5, GNS, NME2, LAG3, CAT, NAGK, IGFBP7, L1CAM, PAFAH1B2, COMMD7, CTSZ, FCN1, HPGD, CRLF2, HAMP, TEK, PDGFRB, KLK3, MRC2, MRC1, PDE5A, FER, LGALS3BP, IL17A, OCIAD1, A2M, CD40LG, LY86, MATN3, DNAJC19, COL18A1, APP, TNFRSF4, IL1RAPL2, RAC1, GPC5, KLRK1, EPHA3, FUT3, CD274, CAMK2D, CFB, HSPA8, CCL24, PRKCG, GPC2, DYNLL1, TYK2, LAYN, KLK14, SERPINC1, MAP2K1, RBM39, CNDP1, SERPINE1, CA1, PTGS2, LILRB1, MPL, MDM2, DUSP3, LBP, IFNGR1, SET, DAPK2, SIGLEC14, FCN3, SAA1, MMP13, ADAMTS15, OMD, PSMD7, IL19, METAP2, TNF, SBDS, CST2, PTEN, NCR1, HS6ST1, PDXP, DKK3, CCL4L1, C2, IL6, FGF9, BCAM, GSTP1, TNFSF13B, FGF19, ADAM12, KRT18, IL18BP, CCL28, TKT, ANGPTL3, GRN, IGF1, C9, MIA, CD84, PFDN5, PRKCA, LTBR, RASA1, IL22, PDCD1LG2, NRCAM, SERPING1, GNLY, BGN, FLT3, TYRO3, EGFR, CSF3, NRXN3, ENPP7, JAML, TIMP2, TOP1, NOTCH1, SPON1, CASP10, CAPG, RET, MDH1, PLA2G2A, CNTFR, CCL13, PES1, PPBP, CDH2, LYN, TNFSF14, GP1BA, ANP32B, TPM2, SCGB2A1, GHR, NBL1, NTRK3, CBX5, JAG1, IL37, KIT, TFPI, CLEC11A, FGF1, FGFR3, TGFBI, IGFBP1, SPOCK1, IMPDH2, P4HB, PDGFA, ARSB, CCL19, RELT, PCSK7, DCN, CNTN2, LTA4H, SOD1, PKM, HAPLN1, KIR2DL4, PPIF, MIF, HSD17B10, AKR1A1, STK16, IL17F, ASGR1, CD33, DYRK3, NAPA, CHST2, ESM1, TIE1, IL12RB1, IL20, CD200R1, SPINT1, TNFSF18, BCL2L1, PTK6, PLA2G7, LGALS2, PA2G4, TNFRSF14, TNFRSF1A, TNFSF12, MMP2, EIF4A3, KLK4, NID2, FLT3LG, LEPR, TNFSF8, KLK12, CFP, IL6ST, DPT, CHEK1, MMP16, C3, CD207, ANG, GDF9, IFNL2, TPI1, TNFSF9, AIF1, SEMA3A, PPIB, ENG, ACE2, ENTPD3, EFNB3, SPARCL1, IL4R, MATK, NACA, CCN2, APOB, LGALS8, MFGE8, C7, TNFRSF9, CCL23, MAP2K2, CXCL1, FCRL3, MAPK1, ULBP2, TNFRSF25, PLAT, FGG, IFNG, ACP1, HMGCR, METAP1, TIMP3, PRL, CDC42BPB, AKR7A2, AK1, PLCG1, FOLH1, MMP1, ATP5F1B, EPHB6, MFRP, NLGN4X, CMPK1, F11, ADAMTS13, MST1, PLXNC1, ENTPD1, CFL1, SPHK2, CST6, RAN, PRSS22, SEZ6L2, MMP8, BRF1, CCDC80, GDF5, IDS, KLK6, FGF17, PLK1, CASP3, CD27, GFRA2, TLR2, CTSE, GCG, UBE2L3, EFNA4, OPCML, MAPK12, UFC1, IL2RA, UBE2I, ALPL, HBEGF, TFF3, LTF, IL25, BMP10, MMP7, ERP29, TNFRSF11A, PSMA6, ANXA1, CCL17, IL3, CLEC7A, SELE, ACVRL1, CA2, SEMA6A, SST, PTPN6, PDE2A, S100A9, CXCL16, IGFBP2, GSTA3, LILRB2, MST1R, F9, GFAP, KLK8, TGFBR2, KIR3DL2, CTSH, PSMA1, IL17RA, FGF23, CST5, CSF2, EPB41, IL17RB, TEC, HJV, FRZB, F2, GSN, CDON, PGAM1, THBS1, IL17D, CLEC4M, FYN, CTSS, CDH3, PROK1, SERPINA3, CDH1, HINT1, CCL25, IGFBP3, BST1, SORCS2, F10, CD300C, ICOSLG, COL8A1, CCNB1, CDNF, LRIG3, LPO, FGF5, MSN, IL20RA, CFH, CDH6, ICOS, CRTAM, BMPER, H2AZ1, ANGPT2, OLR1, TNFRSF13C, NTF3, LMNB1, ESAM, CST7, PDE7A, KLK5, SOD2, FGF12, MMP3, LCN2, PDGFC, ICAM3, TPM1, AGR2, AURKA, CX3CL1, ING1, NAMPT, RGMB, ITIH4, MEPE, MBD4, CDKN1B, IL5, PLAU, DPP7, TPSG1, EREG, CCN4, CA10, ACAN, RPS6KA3, NTN4, BCAR3, CTSV, KIRREL3, IL13RA1, ARG1, PLA2G5, PGLYRP1, PDPK1, LCMT1, THBS2, GZMB, SH2D1A, CYCS, CCL18, EPHA1, NTRK2, RPS27A, CA7, RAD51, LRRTM3, ANGPTL4, PIM1, DLL4, NCR2, PPIA, EDA2R, UNC5D, GP6, PRDX1, CCL27, PRSS1, NSFL1C, LSAMP, NR1D1, UCHL1, NRXN1, ULBP1, BMP7, PPY, ERBB3, MB, HP, POMC, SIGLEC7, EDAR, CCL7, BMP1, SCT, C1QBP, ARSA, PGF, SERPIND1, SCARF1, PCNA, TPSB2, CADM1, EPHB2, RBP4, CRIPTO, UFM1, COLEC11, ADAMTS4, NRP1, CAST, TMPRSS15, MICB, DIABLO, CXCL8, RPS6KA5, HSD17B1, AHSG, CD163, STX1A, REN, ZAP70, DKKL1, CCL16, SPHK1, NOG, FGF4, KIR3DS1, TPT1, BMX, TNFRSF17, PAK6, PIK3CG, LCK, SPINT2, IGFBP5, BOC, NPPB, CD22, CD200, THBS4, ROBO3, DYNLRB1, IL1RAP, RGMA, BTK, IL10RB, IDUA, IMPDH1, IL22RA1, AGER, CTSC, TNNI3, NGF, IGFBP6, KAT6A, RARRES2, PF4, MET, SYNCRIP, EHMT2, EPS15L1, GRAP2, B2M, DBNL, BIRC7, PPA1, ESD, GRK2, PARK7, TNFRSF13B, NAAA, WFIKKN1, LIN7B, GDF11, IBSP, CHL1, MATN2, IL1A, CD70, STK17B, PPP3R1, CTSA, PGK1, PTHLH, MMEL1, FCN2, IL18R1, IL24, CFD, FAM107A, IL5RA, HSPA1A, RTN4R, DSC3, CTLA4, PAPPA, TNFRSF10A, LYVE1, PRKCZ, TNFRSF6B, BMPR2, SLPI, TNNI2, BIRC3, ELANE, CD226, STIP1, IL7R, ENTPD5, AZU1, CXCL13, TGFB1, MAPK8, FCGR1A, PLA2G10, F7, SPTAN1, EFNA5, JAM2, KLK13, MSLN, KDR, AMHR2, FGF16, CCL8, FGF7, CTSG, PI3, HMGB1, CCL3L1, ADCYAP1, FGR, GFRA1, TPO, ESR1, FGF6, HMOX2, BCL2, VWF, PYY, IL17RC, IL2, ADGRE2, TBK1, IL17B, IL16, RETN, CSF3R, FGF10, PECAM1, CSF1, CNTF, CA13, HGFAC, ASAH2, CNTN4, CNTN5, MAPT, HAT1, SERPINA5, MMP14, TNFSF11, MAPK3, IL2RG, CFHR5, PPIE, MDK, GZMA, TNFRSF21, HDAC8, ICAM2, XCL1, COLEC12, CSK, NME1, F5, DSG2, PRKACA, IL13, DMP1, CDH15, PSMA2, FETUB, NTRK1, SLITRK5, STAB2, CST4, IFNL1, PLA2G1B, EDA, DKK4, HAVCR2, XRCC6, PRTN3, TGFBR3, RPS7, HSPD1, NPPA, SERPINA6, EEF1B2, IL15RA, NCK1, AIMP1, SHBG, TGM3, LGMN, RPSA, IL34, LYZ, KRAS, ADIPOQ, EPO, CRP, VTA1, NMT1, APCS, TNFRSF18, GAPDH, DDR2, OLFM4, FCAR, CFI, XPNPEP1, PGD, GPNMB, ECE1, CHST6, ACY1, CCL15, ECM1, TBP, SHH, CA4, PTH, OSM, DCTN2, CAMK1, SERPINF2, H1-2, CNTN1, INS, FST, HIPK3, FABP3, CRISP3, CPB2, CD80, ADAM9, AFM, PCSK9, CHEK2, LEP, CCL5, IL11RA, CD86, PDE4D, VEGFC, KLKB1, BDNF, APOD, CCL20, SRC, SNX4, MMP17, CAMK2A, JAM3, TYMS, PSME1, FLRT1, CMA1, SELL, SMPDL3A, LIFR, SIGLEC1, PRKCD, EPHA2, FGF8, MICA, LTA, CXCL11, BMPR1A, CXCL10, CTF1, SLC25A18, SLAMF6, CCL14, IL33R, GZMH, CD209, PRSS27, KREMEN2, GOT1, GCKR, CFC1, KPNA2, MSR1, NID1, PRSS3, MBL2, CSNK2A1, CCL22, TNFSF4, SELP, MAPKAPK5, PRKCQ, CCL1, NANOG, PDGFB, ABL1, EPOR, AURKB, CLIC1, PTN, CA9, PTK2, AIP, FCER2, EPHA10, MMP9, HRG, IL12RB2, CPE, VCAM1, IDE, LRP8, GFRA3, PLA2G2E, EIF5, NTF4, CAMK2B, CD5L, FGFR4, TNFRSF11B, POSTN, PLAUR, DDX19B, FCGR3B, ANGPT1, FABP5, APOA1, DLL1, CD109, FLT4, C5, DKK1, RTN4, LGALS3, GPC3, COL23A1, CD4, IL17RD, ARTN, NCR3, PSPN, INSR, PRKCI, SPARC, RSPO2, LY9, TNFSF15, TNFRSF12A, CXCL6, CAMKK1, DDR1, ERAP1, GAS1, UNC5C, CXCL12, BCAN, LDHB, CRK, KNG1, SCARF2, SERPINA4, BPI, PRLR, SFRP1, LRPAP1, ICAM5, IL10, HNRNPAB, MAPK13, TGFB2, APOE, SIRT2, NR3C1, GDI2, FAM107B, BIRC5, TGFB3, COTL1, MAP2K4, FGFR2, CST3, FGFR1, CXCL5, EPHA5, TSLP, SIGLEC9, ABL2, HPX, IL6R, MMP12, CST1, NUDCD3, CCL2, CDC37, NXPH1, ACP5, SERPINA7, CALR, CKM, HIBADH, MPO, CA3, CHIT1, IL36R, KLK11, NOTCH3, EPHB4, PRSS2, EIF4EBP2, IL18RAP, ADGRG5, PON1, TNFRSF1B, BCL2A1, CKB, PDK1, RPS3, ADAMTS1, CLU, NOTCH2, GPI, ARPP19, CSF1R, UBE2N, JAK2, IFNA2, CNDP2, PTPN11, FUT5, LRRTM1, IL1R1, IL7, FGF18, WFIKKN2, FGF2, SERPINA1, NCAM1, TF, ANXA2, PROS1, TNC, BMP6, CCL11, POR, IGF1R, KPNB1, FGF20, HGF, CHRDL1, CPNE1, EIF4G2, SIGLEC6, SKP1, CHST15, FASLG, ICAM1, GREM1, SGTA, ERBB4, CAMK1D, TIMP1, PDE11A, C1S, ANXA6, GPT, ADSL, CCL3, PTPN1, ADAMTS5, IL1B, ETHE1, HNRNPA2B1, SLAMF7, AGT, KLK7, F3, IGFBP4, ALB, TACSTD2, SERPINE2, ACVR1B, CD48, SEMA3E, KLRF1, CTSB, ARID3A, IL23R, RB1, FSTL3, GDF2, STC1, ROBO2, KYNU, INHBA, PSME3, MAPK9, FAP, ANGPT4, CD55, CD36, LCORL, DNAJB1, VIP, MAPK14, PIGR, HTRA2, SNRPF, CADM3, CA6, CLEC1B, CCL21, ROR1, BSG, TXNDC12, DHH, PDE3A, EIF5A, TK1, SCARB2, PRDX5, AGRP, CTSD, IGF2R, WIF1, SSRP1, ERBB2, FN1, MASP1, HCK, PPID, SPOCK2, CKAP2, MED1, TNFAIP6, HNRNPK, WNT7A, IL27RA, JAG2, MAPKAPK2, SFTPD, SHC1, PRDX6, DCTPP1, MAPKAPK3, SFN, VEGFA, PRKCB, TNFRSF19, AREG, LGALS4, AMN, IL22RA2, PDIA3, ALCAM, MAPK11, PROC, CDH5, PLG, KIF23, C1R, CDH12, PDE9A, TNFRSF8, IL3RA, CASP2, TG, MMP10, IL11, C6, ULBP3, DDC, YES1, PEBP1, HDGFL2, DSG1, CYP3A4
Column: ctg201649x2.xlsx-Sheet1-Unnamed_3
Caption: Click here for additional data file

Paper: PMC5288595
